Source: Rummagene, which extracts columns of genes from supplementary tables. Genes are given as human symbols even where the study used another organism, and not in the table's order.

Genes (435): ADGRV1, AHNAK2, AKAP13, ALPK2, BDP1, COL6A5, DCHS2, DNAH14, DNHD1, GPRIN2, HFE, HLA-A, HLA-B, HLA-C, HLA-DMA, HLA-DMB, HLA-DOA, HLA-DOB, HLA-DPA1, HLA-DPB1, HLA-DQA1, HLA-DQA2, HLA-DQB1, HLA-DQB2, HLA-DRA, HLA-DRB1, HLA-DRB3, HLA-DRB4, HLA-DRB5, HLA-E, HLA-F, HLA-G, HRNR, HYDIN, MUC1, MUC12, MUC13, MUC15, MUC16, MUC17, MUC2, MUC20, MUC21, MUC22, MUC3A, MUC4, MUC5AC, MUC5B, MUC6, MUC7, MUCL1, OBSCN, OR10A2, OR10A3, OR10A4, OR10A5, OR10A6, OR10A7, OR10AD1, OR10AG1, OR10C1, OR10G2, OR10G3, OR10G4, OR10G7, OR10G8, OR10G9, OR10H1, OR10H2, OR10H3, OR10H4, OR10H5, OR10J1, OR10J5, OR10K1, OR10K2, OR10P1, OR10Q1, OR10R2, OR10S1, OR10T2, OR10V1, OR10W1, OR10X1, OR10Z1, OR11A1, OR11G2, OR11H1, OR11H12, OR11H2, OR11H4, OR11H6, OR11L1, OR12D2, OR12D3, OR13A1, OR13C2, OR13C3, OR13C4, OR13C5, OR13C8, OR13C9, OR13D1, OR13F1, OR13G1, OR13H1, OR13J1, OR14A16, OR14C36, OR14I1, OR14J1, OR1A1, OR1A2, OR1B1, OR1C1, OR1D2, OR1D4, OR1D5, OR1E1, OR1E2, OR1F1, OR1G1, OR1I1, OR1J1, OR1J2, OR1J4, OR1K1, OR1L1, OR1L3, OR1L4, OR1L6, OR1L8, OR1M1, OR1N1, OR1N2, OR1Q1, OR1S1, OR1S2, OR2A1, OR2A12, OR2A14, OR2A2, OR2A25, OR2A4, OR2A42, OR2A5, OR2A7, OR2AE1, OR2AG1, OR2AG2, OR2AK2, OR2AP1, OR2AT4, OR2B11, OR2B2, OR2B3, OR2B6, OR2C1, OR2C3, OR2D2, OR2D3, OR2F1, OR2F2, OR2G2, OR2G3, OR2G6, OR2H1, OR2H2, OR2J2, OR2J3, OR2K2, OR2L13, OR2L2, OR2L3, OR2L5, OR2L8, OR2M2, OR2M3, OR2M4, OR2M5, OR2M7, OR2S2, OR2T1, OR2T10, OR2T11, OR2T12, OR2T2, OR2T27, OR2T29, OR2T3, OR2T33, OR2T34, OR2T35, OR2T4, OR2T5, OR2T6, OR2T8, OR2V1, OR2V2, OR2W1, OR2W3, OR2Y1, OR2Z1, OR3A1, OR3A2, OR3A3, OR4A15, OR4A16, OR4A47, OR4A5, OR4B1, OR4C11, OR4C12, OR4C13, OR4C15, OR4C16, OR4C3, OR4C45, OR4C46, OR4C6, OR4D1, OR4D10, OR4D11, OR4D2, OR4D5, OR4D6, OR4D9, OR4E2, OR4F15, OR4F16, OR4F17, OR4F21, OR4F29, OR4F3, OR4F5, OR4F6, OR4K1, OR4K13, OR4K14, OR4K15, OR4K17, OR4K2, OR4K5, OR4L1, OR4M1, OR4M2, OR4N2, OR4N4, OR4N5, OR4P4, OR4Q3, OR4S1, OR4S2, OR4X1, OR4X2, OR51A2, OR51A4, OR51A7, OR51B2, OR51B4, OR51B5, OR51B6, OR51D1, OR51E1, OR51E2, OR51F1, OR51F2, OR51G1, OR51G2, OR51I1, OR51I2, OR51L1, OR51M1, OR51Q1, OR51S1, OR51T1, OR51V1, OR52A1, OR52A5, OR52B2, OR52B4, OR52B6, OR52D1, OR52E2, OR52E4, OR52E6, OR52E8, OR52H1, OR52I1, OR52I2, OR52J3, OR52K1, OR52K2, OR52L1, OR52M1, OR52N1, OR52N2, OR52N4, OR52N5, OR52R1, OR52W1, OR56A1, OR56A3, OR56A4, OR56A5, OR56B1, OR56B4, OR5A1, OR5A2, OR5AC2, OR5AK2, OR5AN1, OR5AP2, OR5AR1, OR5AS1, OR5AU1, OR5B12, OR5B17, OR5B2, OR5B21, OR5B3, OR5C1, OR5D13, OR5D14, OR5D16, OR5D18, OR5F1, OR5H1, OR5H14, OR5H15, OR5H2, OR5H6, OR5I1, OR5J2, OR5K1, OR5K2, OR5K3, OR5K4, OR5L1, OR5L2, OR5M1, OR5M10, OR5M11, OR5M3, OR5M8, OR5M9, OR5P2, OR5P3, OR5T1, OR5T2, OR5T3, OR5V1, OR5W2, OR6A2, OR6B1, OR6B2, OR6B3, OR6C1, OR6C2, OR6C3, OR6C4, OR6C6, OR6C65, OR6C68, OR6C70, OR6C74, OR6C75, OR6C76, OR6F1, OR6K2, OR6K3, OR6K6, OR6M1, OR6N1, OR6N2, OR6P1, OR6Q1, OR6S1, OR6T1, OR6V1, OR6X1, OR6Y1, OR7A10, OR7A17, OR7A5, OR7C1, OR7C2, OR7D2, OR7D4, OR7E24, OR7G1, OR7G2, OR7G3, OR8A1, OR8B12, OR8B2, OR8B3, OR8B4, OR8B8, OR8D1, OR8D2, OR8D4, OR8G1, OR8G5, OR8H1, OR8H2, OR8H3, OR8I2, OR8J1, OR8J3, OR8K1, OR8K3, OR8K5, OR8S1, OR8U1, OR8U3, OR8U8, OR9A2, OR9A4, OR9G1, OR9G4, OR9G9, OR9I1, OR9K2, OR9Q1, OR9Q2, PARP4, PDE4DIP, PKD1L2, PRIM2, PRUNE2, SEC22B, TTN, ZAN, ZNF717
Column: 41380_2018_91_MOESM7_ESM.xlsx-Sheet1-Supplementary_Table_4_Commonly_mutated_genes_excluded_from_analysis
Caption: defined as the fraction of reference bases, for which alleles could be called, was 96.**4**  Supplementary Table 4

Genes (2096): A1CF, A2M, A2ML1, ABAT, ABCA1, ABCA12, ABCA2, ABCA7, ABCB1, ABCC1, ABCC2, ABCC8, ABCC9, ABCD1, ABCG1, ABCG2, ABCG5, ABI1, ABL1, ABL2, ABLIM1, ABO, ACACB, ACAD8, ACADM, ACADSB, ACAN, ACAT1, ACAT2, ACBD5, ACD, ACE, ACHE, ACKR1, ACP5, ACSL5, ACSM3, ACTA1, ACTA2, ACTB, ACTN3, ADAM10, ADAM12, ADAM17, ADAM19, ADAM8, ADAM9, ADAMTS9, ADAP1, ADARB2, ADCY8, ADD3, ADGRA1, ADGRG2, ADGRL2, ADH1A, ADIPOQ, ADIPOR1, ADIPOR2, ADK, ADRA1A, ADRA1D, ADRA2A, ADRB1, ADRB2, ADRB3, ADSS1, AEN, AFAP1L2, AGER, AGPAT1, AGPS, AGRN, AGT, AGTR1, AGTR2, AHR, AHSG, AIF1, AIFM1, AIFM2, AJAP1, AKR1C1, AKR1C3, AKR1C4, AKR1E2, AKT1, AKT1S1, ALB, ALDH2, ALG10, ALG3, ALOX12, ALOX15, ALOX5, ALOX5AP, ALPL, AMBP, AMD1, AMOT, AMPD1, AMY2A, ANGPT4, ANK1, ANK3, ANKMY1, ANKRD2, ANKRD22, ANP32A, ANXA11, ANXA6, ANXA7, AOC3, AP3M1, APAF1, APBA1, APBA2, APBA3, APBB1, APBB1IP, APBB2, APBB3, APC, APCDD1L, APCS, APEX1, APH1A, APH1B, APLP1, APLP2, APOA1, APOA2, APOA4, APOA5, APOB, APOC1, APOC2, APOC3, APOC4, APOD, APOE, APOF, APOL1, APOM, APOO, APP, AQP10, ARC, ARF1, ARFGAP2, ARHGAP1, ARHGAP18, ARHGAP4, ARHGEF7, ARID5B, ARL3, ARL5B, ARMC3, ARMS2, ARPP19, ARSA, ARSD, AS3MT, ASAH1, ASAH2, ASCC1, ASPM, ASTN2, ATAD1, ATCAY, ATE1, ATF4, ATF6, ATG4C, ATIC, ATP10B, ATP2B1, ATP2C1, ATP5F1C, ATP5MC2, ATP5MC3, ATP7B, ATP8A1, ATP8A2, ATP8B4, ATPAF2, ATRNL1, ATXN1, ATXN2, ATXN3, ATXN8, AVPI1, AZU1, B4GALT1, BACE1, BACE2, BACH1, BAG1, BAG3, BANK1, BAP1, BBS9, BCHE, BCL2, BCL2L1, BCL3, BCR, BDNF, BECN1, BEND7, BGLAP, BICC1, BIN1, BIN2, BIRC3, BLMH, BLNK, BLOC1S3, BMP1, BMP3, BMP4, BMP7, BMPR1A, BMS1, BOC, BPTF, BRD2, BRD8, BRMS1L, BSG, BTAF1, BTBD16, BTG1, BTLA, BTN3A2, BTRC, C1R, C1S, C1orf174, C4A, C4B, C4BPA, C5AR1, C8orf48, C9orf72, CA1, CA2, CA3, CA4, CA9, CABP1, CACNA1A, CACNA1C, CACNA1F, CACNB2, CADPS, CADPS2, CALB1, CALB2, CALCA, CALCR, CALHM1, CALHM2, CALHM3, CALML3, CALR, CALY, CAMK1D, CAMK2A, CAMK2G, CAPN1, CAPN10, CAPN11, CAPN12, CAPN13, CAPN14, CAPN2, CAPN3, CAPN5, CAPN6, CAPN7, CAPN8, CAPN9, CAPNS2, CARD8, CASP1, CASP14, CASP2, CASP3, CASP7, CASR, CAST, CAT, CAV1, CAV3, CAVIN2, CBR1, CBS, CC2D2B, CCAR1, CCDC134, CCDC175, CCDC22, CCDC6, CCDC7, CCL2, CCL22, CCL3, CCL4, CCL5, CCL7, CCL8, CCN2, CCNB1, CCNC, CCND3, CCNI, CCNY, CCPG1, CCR1, CCR2, CCR3, CCR5, CCS, CD14, CD163, CD200, CD28, CD2AP, CD300A, CD33, CD34, CD36, CD40, CD40LG, CD44, CD5L, CD80, CD82, CD9, CD99, CDC123, CDC20, CDC42EP3, CDH1, CDH11, CDH13, CDH17, CDH2, CDH23, CDHR1, CDK4, CDK5, CDK5R1, CDKL1, CDKN1A, CDKN1B, CDKN2A, CDKN2B, CDT1, CEACAM5, CEBPA, CEBPD, CEBPZ, CELF2, CELSR2, CEP55, CETP, CFAP20DC, CFAP70, CFB, CFDP1, CFH, CFI, CFL1, CFP, CFTR, CH25H, CHAT, CHGA, CHGB, CHKA, CHMP2B, CHMP5, CHORDC1, CHRDL1, CHRM1, CHRM2, CHRNA3, CHRNA4, CHRNA7, CHRNB2, CHST3, CHST4, CHUK, CIB1, CIITA, CISD1, CKB, CLDN1, CLDN16, CLIP1, CLK2, CLN3, CLN5, CLNK, CLOCK, CLPTM1L, CLRN3, CLSTN1, CLSTN2, CLU, CLVS1, CMAS, CMYA5, CNBP, CNNM1, CNNM2, CNP, CNR2, CNTF, CNTFR, CNTN5, CNTNAP2, COBL, COG2, COL11A2, COL13A1, COL17A1, COL1A1, COL22A1, COL25A1, COL6A1, COL6A2, COMP, COMT, COMTD1, COX10, COX15, COX5A, CPA6, CPAP, CPE, CPEB3, CPLX2, CPN1, CPT1A, CPT1B, CPXM2, CR1, CR2, CRAT, CREB1, CREB3L1, CREBBP, CREM, CRH, CRP, CRTAC1, CRYAB, CSF1, CSF2, CSK, CSMD1, CSMD2, CSN1S1, CSNK1A1, CSNK1D, CSNK2A2, CSPG4, CST3, CST8, CSTB, CSTF2T, CTBP2, CTLA4, CTNNA2, CTNNA3, CTNNB1, CTNND1, CTNND2, CTRL, CTSB, CTSD, CTSE, CTSG, CTSH, CTSK, CTSS, CTSZ, CUBN, CUEDC2, CUL2, CUX1, CWF19L1, CX3CL1, CXCL1, CXCL10, CXCL12, CXCL8, CXCR3, CYC1, CYCS, CYFIP1, CYLC2, CYP11B2, CYP17A1, CYP19A1, CYP1A1, CYP1A2, CYP24A1, CYP26A1, CYP26C1, CYP27C1, CYP2C18, CYP2C19, CYP2C8, CYP2C9, CYP2D6, CYP2E1, CYP2J2, CYP3A4, CYP3A5, CYP46A1, CYP4F2, CYP7B1, CYRIA, CYSLTR2, DAB1, DAB2, DAOA, DAPK1, DBH, DBN1, DBP, DBT, DCHS2, DCLRE1A, DCN, DDIT3, DDIT4, DDR2, DDX21, DECR1, DEFA1, DEFB118, DES, DGAT1, DGKH, DHCR24, DHFR, DHRS11, DHTKD1, DIABLO, DIAPH3, DIO1, DIO2, DIP2A, DIP2C, DISC1, DKK1, DLD, DLG4, DLG5, DLL1, DLST, DMBT1, DNAH11, DNAJB1, DNAJB2, DNAJC1, DNAJC12, DNAJC9, DNM2, DNMBP, DNMT3A, DNMT3B, DNTT, DOCK1, DOCK3, DOK1, DOK2, DOP1B, DPCD, DPP4, DPP7, DPYSL2, DR1, DRD1, DRD2, DRD3, DRD4, DRD5, DRP2, DSC3, DSG1, DST, DUSP1, DUSP22, DUSP5, DVL1, DXO, DYDC1, DYDC2, DYRK1A, E2F1, EBF3, ECD, ECE1, ECE2, ECM1, EDAR, EDN1, EDNRA, EDNRB, EEF1AKMT2, EEF2, EEF2K, EFNA3, EGR2, EGR3, EHD1, EIF2AK2, EIF2AK3, EIF3A, EIF4E, ELAC2, ELANE, ELAVL2, ELF3, ELN, EMILIN1, EML1, ENO1, ENO2, ENPP1, ENPP2, ENSA, ENTPD1, ENTPD7, EP300, EP400, EPB41, EPC1, EPC2, EPHA1, EPHA4, EPHB2, EPHX1, ERBB4, ERCC2, ERCC4, ERGIC1, ESR1, ESR2, ETFA, ETS2, EXO1, EXOC1, EXOC3L2, EXOC6, EXOSC10, F10, F12, F13A1, FAAH, FABP3, FADS6, FAM107B, FAM13C, FAM241B, FAM3A, FANCD2, FARP1, FAS, FASLG, FASN, FBH1, FBLN2, FBXL15, FBXL2, FBXW7, FBXW8, FCER2, FDPS, FGA, FGB, FGF1, FGF13, FGF2, FGF23, FGFR1, FGFR2, FGFR3, FGG, FHIT, FHL5, FLNA, FLOT1, FLVCR2, FMO3, FN1, FOLH1, FOS, FOSB, FOXL1, FOXO1, FOXO3, FOXP2, FPR1, FPR2, FPR3, FRAT1, FRK, FRMD4A, FRMD6, FRMPD2, FRS3, FSHR, FSIP1, FTCD, FTL, FTO, FURIN, FUS, FXN, FYB1, FYB2, FYN, G6PD, GAB2, GAD2, GADD45A, GAL, GAL3ST1, GALNT17, GALNT2, GALP, GALR1, GALR2, GALR3, GAP43, GAPDH, GAPDHS, GATA1, GBA1, GBF1, GBP1, GCHFR, GCK, GCKR, GCLC, GCM1, GCOM1, GCSAM, GDA, GDF10, GDF15, GDF2, GDI2, GEMIN4, GFAP, GFRA1, GFRA2, GGT1, GH1, GHITM, GHR, GHRH, GHRHR, GHRL, GJA1, GLG1, GLI2, GLP1R, GLRA2, GLRX, GLRX3, GLS, GLUD1, GLUL, GMCL1, GNAQ, GNB3, GNLY, GNRH1, GOLM1, GOSR1, GPAM, GPC3, GPI, GPR135, GPR158, GPR160, GPR3, GPX1, GPX4, GRAP2, GRB2, GRIA1, GRIA2, GRIK4, GRIN1, GRIN2A, GRIN2B, GRIN3A, GRIN3B, GRK2, GRK5, GRM2, GRM4, GRM5, GRN, GRPR, GSG1L, GSK3A, GSK3B, GSN, GSR, GSS, GSTA1, GSTA2, GSTA3, GSTA4, GSTA5, GSTK1, GSTM1, GSTM3, GSTM4, GSTM5, GSTO1, GSTO2, GSTP1, GSTT1, GSTZ1, GTPBP1, GTPBP4, GYG2, GYPB, GYPC, GZMB, HABP2, HACD1, HADH, HCRT, HDAC1, HEBP1, HECTD2, HECW2, HERC4, HERPUD1, HFE, HGF, HHEX, HIF1AN, HINT2, HIP1, HK1, HKDC1, HLA-A, HLA-B, HLA-DOA, HLA-DOB, HLA-DRA, HLA-E, HLA-G, HM13, HMBS, HMCN1, HMGA2, HMGB1, HMGCR, HMGCS1, HMGCS2, HMOX1, HMOX2, HNF1A, HNF1B, HNF4A, HNMT, HNRNPA1, HNRNPF, HNRNPH3, HOMER1, HOXB2, HOXD13, HPCAL1, HPGD, HPR, HPS1, HPS6, HPSE2, HRAS, HRH1, HRH2, HRK, HSD11B1, HSD17B1, HSF1, HSPA12A, HSPA12B, HSPA14, HSPA1A, HSPA1B, HSPA1L, HSPA2, HSPA4, HSPA5, HSPA6, HSPA8, HSPA9, HSPB1, HSPB2, HSPB8, HSPD1, HSPG2, HTR2A, HTR2C, HTR4, HTR6, HTR7, HTRA1, HTRA2, HTT, IAPP, IARS1, ICAM1, ICAM2, ICAM5, ICOSLG, IDE, IDI2, IDO1, IFI27, IFI44, IFIT1, IFIT2, IFIT3, IFIT5, IFNG, IFNGR1, IGBP1, IGF1, IGF1R, IGF2, IGF2R, IGFALS, IGFBP1, IGFBP2, IGFBP3, IGFBP4, IGFBP5, IGFBP6, IKZF1, IL10, IL11, IL12A, IL15, IL15RA, IL17A, IL17B, IL18, IL18R1, IL18RAP, IL1A, IL1B, IL1R1, IL1R2, IL1RAP, IL1RN, IL2, IL2RA, IL2RB, IL3, IL33, IL33R, IL4, IL4R, IL6, IL6R, IL6ST, IMMP2L, INA, ING1, INPP5F, INS, INSIG1, INSR, INTS6, IREB2, IRF8, IRS1, IRS2, IRS4, IRX2, IRX4, ITGA2, ITGA2B, ITGA8, ITGAM, ITGAX, ITGB1, ITGB2, ITIH2, ITIH5, ITM2B, ITPR1, ITPRIP, ITSN1, IVD, JADE1, JAG1, JAKMIP3, JMJD1C, JUN, JUNB, KAT5, KAT6B, KAZALD1, KCNB2, KCNIP2, KCNIP3, KCNJ11, KCNK12, KCNK18, KCNMA1, KCNQ4, KCNT2, KCNV2, KDR, KEAP1, KIF11, KIF20B, KIF5B, KIF6, KIN, KLC1, KLF5, KLF6, KLK1, KLK4, KLK6, KNDC1, KRABD4, KRT1, KRT8, KRT82, L1CAM, LBR, LCAT, LCMT1, LCN1, LCT, LDB1, LDB3, LDLR, LEPR, LGI1, LHB, LHCGR, LHFPL6, LHPP, LILRA1, LILRA2, LILRB4, LINGO1, LINGO2, LIPA, LIPC, LIPF, LIPG, LMNA, LMO4, LOX, LOXL1, LOXL4, LPA, LPAR3, LPL, LRAT, LRIT1, LRP1, LRP1B, LRP2, LRP5, LRP6, LRP8, LRPAP1, LRRC20, LRRC39, LRRK2, LRRTM3, LTA, LTB4R, LTC4S, LTF, LTK, LUZP1, LZTS2, M6PR, MACROH2A2, MAGEA1, MAGEH1, MAGI1, MALL, MAOA, MAOB, MAP1B, MAP2, MAP2K1, MAP2K2, MAP2K4, MAP2K6, MAP3K8, MAPK1, MAPK10, MAPK11, MAPK14, MAPK3, MAPK8, MAPK9, MAPT, MARK1, MARK2, MARK3, MARK4, MASTL, MAT1A, MAZ, MBL2, MBP, MCAT, MCM10, MCPH1, MDK, ME2, MECP2, MED1, MEFV, MEOX2, MGMT, MGP, MGST3, MICA, MICB, MICU1, MIF, MINDY1, MINPP1, MIXL1, MKI67, MLLT3, MLN, MLX, MLXIPL, MLYCD, MME, MMEL1, MMP1, MMP14, MMP16, MMP19, MMP2, MMP3, MMP9, MMRN1, MMS19, MOAP1, MOBP, MPHOSPH6, MPO, MPP7, MRC1, MRE11, MRPL11, MRPL43, MRPS16, MS4A1, MS4A2, MS4A4A, MS4A4E, MS4A6A, MS4A6E, MSC, MSMB, MSR1, MSRA, MSRB2, MSRB3, MSS51, MT-ATP6, MT-ATP8, MT-CYB, MT-ND1, MT-ND2, MT-ND3, MT-ND4, MT-ND4L, MT-ND5, MT-ND6, MT2A, MT3, MTCH1, MTHFD1, MTHFD1L, MTHFR, MTPAP, MTR, MTRR, MTSS1, MTX3, MX1, MXI1, MYC, MYH13, MYO10, MYO3A, MYOF, MYPN, NACA, NAE1, NAIP, NANS, NARS2, NAT1, NAT2, NCAM1, NCAM2, NCAPD2, NCF2, NCKAP1, NCKAP1L, NCOA4, NCR2, NCSTN, NDP, NDRG1, NDRG2, NDST2, NDUFA10, NDUFA3, NDUFA6, NDUFA7, NDUFA8, NDUFA9, NDUFAB1, NDUFB10, NDUFB5, NDUFB6, NDUFB7, NDUFB8, NDUFB9, NDUFC2, NDUFS1, NDUFS2, NDUFS3, NDUFS4, NDUFS5, NDUFS6, NDUFS7, NDUFS8, NDUFV1, NDUFV2, NDUFV3, NEBL, NECTIN2, NEDD8, NEDD9, NEFH, NEFL, NEFM, NET1, NETO1, NEURL1, NEUROD1, NFATC4, NFE2L2, NFKB1, NFKB2, NFRKB, NGF, NGFR, NHLRC2, NHSL1, NINJ2, NIPA1, NIPA2, NKX2-3, NLRP1, NLRP3, NME9, NMU, NMUR1, NOC3L, NOCT, NODAL, NOLC1, NOP56, NOS1, NOS2, NOS3, NOTCH1, NOTCH2, NOTCH3, NOTCH4, NOX1, NPAS3, NPAS4, NPC1, NPC2, NPFFR1, NPPB, NPY, NPY2R, NQO1, NR1D1, NR1H2, NR1H3, NR1H4, NR2C2, NR3C1, NR3C2, NR4A2, NRAP, NRAS, NRF1, NRG1, NRP1, NRXN1, NSF, NT5C2, NTF3, NTM, NTRK1, NTRK2, NUCLEOLIN, NUDT1, NUDT13, NUDT6, NUP62, NXPH1, OAS1, ODAD2, ODC1, OGDH, OGDHL, OGG1, OGT, OLAH, OLFM1, OLIG2, OLR1, OPN1MW, OPN4, OPRK1, OPRL1, OPTN, ORM1, OSBPL10, OSBPL7, OSBPL9, OSM, OSTF1, OTC, P2RX7, P2RY1, P2RY12, P2RY13, P2RY14, P3H2, P3H3, P4HA1, PABPC4, PADI1, PADI2, PAG1, PAK2, PALM2AKAP2, PAM, PANK1, PAPSS2, PARD3, PARD6A, PARK7, PARP1, PASK, PAWR, PAX2, PAXIP1, PBLD, PCBD1, PCDH11X, PCDH11Y, PCDH15, PCED1B, PCGF5, PCK1, PCNT, PCP4, PCSK1, PCSK2, PCSK5, PCSK9, PCTP, PDAP1, PDC, PDCD1, PDCD4, PDCD6, PDE4A, PDE5A, PDE6C, PDE7A, PDE8B, PDGFRA, PDGFRB, PDHA1, PDIA2, PDK1, PDLIM1, PDS5B, PDZD2, PDZD8, PEA15, PEBP1, PELI3, PEMT, PF4, PFKFB3, PFKP, PGBD1, PGBD3, PGK1, PHACTR2, PHB1, PHB2, PHEX, PHF1, PHF12, PHF21A, PHYH, PHYHIPL, PI4K2A, PI4KB, PICALM, PICK1, PIEZO2, PIK3AP1, PIK3CA, PIK3CG, PIK3R1, PIN1, PINK1, PIP, PIP4K2A, PIP4K2B, PITPNC1, PITRM1, PITX2, PITX3, PKD1L1, PKD2L1, PKN1, PKP4, PLA2G2A, PLA2G2D, PLA2G3, PLA2G4A, PLA2G6, PLA2G7, PLAT, PLAU, PLCD1, PLCE1, PLD1, PLD3, PLG, PLLP, PLP2, PLTP, PLXDC2, PM20D2, PNLIP, PNMT, PNN, POLD1, POLG, POLL, POLN, POM121L12, POMT2, PON1, PON2, PON3, POSTN, POU2F1, POU3F3, PPA1, PPARA, PPARD, PPARG, PPBP, PPIF, PPIL2, PPME1, PPP1R10, PPP1R1A, PPP1R1B, PPP1R2C, PPP1R3A, PPP1R3C, PPP2CA, PPP2R2A, PPP2R2B, PPP2R5C, PPP3CA, PPP3R1, PPP5C, PPRC1, PPT1, PRDM2, PRDX1, PRDX2, PRDX3, PRDX4, PRDX5, PREP, PRF1, PRG2, PRICKLE1, PRICKLE2, PRKAA1, PRKAB1, PRKAB2, PRKACB, PRKAG3, PRKAR1A, PRKAR2B, PRKCA, PRKCG, PRKCQ, PRKG1, PRKN, PRND, PRNP, PROX1, PRPF18, PRR23E, PRTN3, PSAP, PSD, PSEN1, PSEN2, PSENEN, PSMA5, PSMB8, PSMB9, PSME3, PSPH, PSPN, PSRC1, PTAFR, PTBP1, PTEN, PTGER1, PTGER2, PTGER3, PTGER4, PTGES, PTGFR, PTGIR, PTGIS, PTGS1, PTGS2, PTH, PTH1R, PTK2B, PTMS, PTN, PTPA, PTPN1, PTPN13, PTPN6, PTPRA, PTPRC, PTPRE, PTTG1, PUM3, PVALB, PYGB, PYY, PZP, QDPR, QPCT, RABGEF1, RAC2, RACK1, RAD51, RAD51AP2, RAF1, RAI1, RALYL, RAPGEF3, RAPGEF4, RARA, RARB, RARG, RASGRF1, RASSF4, RBFOX1, RBM17, RBP4, RBPJ, RBSN, RCAN1, REEP3, REG1A, REG3A, RELN, REN, REST, RET, REV1, RFC1, RFC3, RGN, RGR, RGS10, RGS4, RGSL1, RHBDF2, RHOBTB1, RHOD, RIDA, RIMBP2, RMDN2, RMP64, RNASE1, RNASEL, RNF146, RNF6, RNH1, ROCK1, RORA, ROS1, RP1, RPAP3, RPL13, RPP30, RPP38, RPS3A, RPS6KB1, RPS6KB2, RRAD, RRP1, RRP12, RRP8, RSU1, RTKN2, RTN1, RTN3, RTN4, RUFY2, RUNX1, RUNX2, RXRA, RXRB, RXRG, RYR1, RYR2, S100A1, S100A10, S100A12, S100A6, S100A9, S100B, SAA1, SAA2, SAMD5, SAMD8, SAMD9, SAR1A, SASH1, SBDS, SCAP, SCARA3, SCARB1, SCD, SCG5, SCGB1A1, SCN4A, SCN8A, SCN9A, SDHAF3, SDS, SEC11C, SEC23A, SEC23IP, SEC24C, SEC31B, SEC61A2, SEL1L, SELE, SELENON, SELENOP, SELENOS, SELL, SELP, SEMA3A, SEMA4D, SEMA4G, SEPHS1, SEPTIN3, SERPINF1, SFMBT2, SFTPA1, SFTPA2, SFTPD, SFXN2, SFXN4, SGCZ, SGMS1, SGPL1, SH3GL2, SH3KBP1, SH3RF3, SHANK3, SHB, SHC2, SHISA2, SHROOM2, SIGLEC1, SIGMAR1, SINHCAF, SIRT1, SIRT2, SIRT3, SIT1, SLC11A1, SLC11A2, SLC14A2, SLC16A9, SLC17A1, SLC17A7, SLC18A2, SLC18A3, SLC1A2, SLC1A3, SLC25A4, SLC27A2, SLC27A4, SLC28A1, SLC29A2, SLC29A3, SLC2A1, SLC2A14, SLC2A3, SLC2A4, SLC2A9, SLC30A1, SLC35A3, SLC35F2, SLC35G4, SLC44A5, SLC4A1AP, SLC5A7, SLC6A1, SLC6A12, SLC6A3, SLC6A4, SLC71A1, SLC7A4, SLC7A7, SLC8A1, SLC9A7, SLF2, SLIT1, SLK, SMAD1, SMAD3, SMAD4, SMC2, SMC3, SMNDC1, SMPD2, SMUG1, SNAI1, SNAP25, SNAP91, SNCA, SNCB, SNCG, SNX5, SNX8, SOAT1, SOCS1, SOD1, SOD2, SOD3, SORBS1, SORCS1, SORCS3, SORL1, SORT1, SOS1, SOS2, SOX3, SP1, SP4, SPA17, SPAG6, SPARC, SPINT1, SPMIP7, SPN, SPOCK2, SPP1, SPPL2B, SPTLC1, SQSTM1, SRD5A2, SREBF1, SREBF2, SRF, SRI, SRSF12, SST, SSTR1, SSTR2, SSX1, ST3GAL1, ST6GAL1, ST8SIA4, STAC, STAM, STAR, STAT1, STH, STIM1, STK11, STK24, STMN1, STMN2, STN1, STX1A, STX2, STX5, STX6, STXBP1, STXBP3, STXBP6, SUFU, SULT1A1, SULT1A3, SULT1E1, SULT2B1, SUPV3L1, SVIL, SYN1, SYN2, SYNJ1, SYNPO2L, SYP, SYPL1, SYT1, TAC3, TACC2, TACC3, TACR2, TAF1, TAF8, TAF9, TAL1, TAP2, TAPBPL, TARDBP, TBCB, TBP, TBX3, TBXA2R, TBXAS1, TCAP, TCERG1L, TCF7L2, TCN1, TCN2, TCP1, TCTN3, TDRD1, TECTB, TENM4, TEP1, TET1, TFAM, TFAP2A, TFB1M, TFB2M, TFCP2, TFCP2L1, TFF1, TFF2, TFPI, TFRC, TGFB1, TGFB2, TGFBR2, TGM1, TGM2, THBD, THBS1, THEM5, THNSL1, THOP1, THRA, THRB, TIAL1, TIMP1, TIMP2, TKT, TLL2, TLR1, TLR2, TLR3, TLR4, TLX2, TM2D3, TM9SF3, TMBIM6, TMC6, TMED10, TMEM217, TMEM26, TNF, TNFAIP1, TNFAIP2, TNFAIP3, TNFSF11, TNFSF13, TNK1, TNKS2, TNMD, TNNI3, TNRC6C, TNS1, TNXB, TOM1L2, TOMM40, TP53, TP53BP2, TP63, TP73, TPH1, TPP1, TPPP, TPRA1, TPT1, TRAF1, TRAF2, TRAF3, TRAF4, TRAF5, TRAF6, TRAK2, TRDMT1, TREM2, TRIB3, TRIM8, TRMT13, TRNP1, TRPA1, TRPC4AP, TRPM1, TRPM7, TRPV6, TRUB1, TSC1, TSC2, TSHR, TSPAN15, TSPAN31, TSPAN9, TTBK1, TTC1, TTLL7, TTPA, TTR, TUBA1B, TUBB3, TUBGCP5, TUSC1, TWIST1, TXN, TXN2, TXNL1, TXNRD1, TXNRD2, TXNRD3, TYMS, TYROBP, TYRP1, TYSND1, UBB, UBC, UBD, UBE2D1, UBE2I, UBE4A, UBE4B, UBQLN1, UCHL1, UCP2, UCP3, UGCG, UMOD, UNC5B, UNC5C, UPF1, UPF2, USF1, USF2, USP1, USP39, USP54, USPL1, UTP11, UTS2B, VAMP2, VCAM1, VCL, VCP, VDAC1, VDAC2, VDR, VEGFA, VEGFB, VGF, VIM, VIP, VKORC1, VLDLR, VPS13B, VPS26A, VPS4B, VSNL1, VTI1A, VTI1B, VWA2, VWF, WAPL, WARS1, WAS, WDFY4, WDR1, WDR41, WIF1, WNT8B, WRN, WT1, WWC1, XIAP, XPNPEP1, XPNPEP2, XPO1, XPO6, XRCC1, XRN1, YAP1, YME1L1, YWHAE, YWHAZ, ZBTB21, ZCCHC24, ZDHHC16, ZEB1, ZFAND4, ZFYVE27, ZMIZ1, ZMYM5, ZMYND11, ZNF224, ZNF225, ZNF239, ZNF248, ZNF25, ZNF292, ZNF320, ZNF33B, ZNF365, ZNF384, ZNF438, ZNF485, ZNF488, ZNF532, ZNF608, ZRSR2, ZWINT
Column: 41380_2018_91_MOESM8_ESM.xlsx-List_Neurodegenerative_Genes-Supplementary_Table_5_Genes_relevant_to_neurodegenerative_diseases_used_for_filtering_of_candidate_variants
Caption: and small indels (insertions, deletions and block substitutions up to a size of about **5**)  Supplementary Table 5

Paper: PMC7042727 (part 1 of 2)
